Paper: PMC10264388
Gene lists read by software from the paper's tables and supplementary files (Rummagene). Names were converted to human gene symbols, whatever the organism studied; row order is not kept.

Column: 41467_2023_39245_MOESM4_ESM.xlsx-Secretome-Gene_names
Caption: HepG2 cells were analyzed by quantitative LC-MS/MS. The analysis led to the identification of **1**  Supplementary Data 1
Genes (1055): DENR, RAB18, QSOX1, ACAA2, TALDO1, PEBP1, PCLO, RPL30, APEH, ASAH1, PLEC, KRT18, APOA5, FUCA1, SNRPD1, CLIC4, AZGP1, GLRX5, PSMD11, MARCKS, NCR3LG1, RACK1, STOM, EPHA2, PSMD6, EWSR1, SUB1, ZNF254, VSNL1, GGCT, A2M, MRPL12, HSPH1, ATP6V1G1, ZMPSTE24, PRKAR2A, MAN1A1, LMNA, LAMC1, RPLP1, FN1, HGD, THNSL2, RAB13, HSPA8, SEC31A, DYNC1I2, GFUS, RPN2, IPO5, YWHAH, AK1, GRB2, NME1, FKBP4, CD14, TBCA, LRRFIP1, FBXO2, RBBP7, FAM3C, CCT6A, SPARC, TXK, ARPC2, SF3A3, ADAM17, ENO1, PPP4R2, SF3B2, ITIH2, IDH2, MMP1, PRMT5, NAP1L4, LSM2, NACA, UGGT1, KARS1, RPL22, QDPR, PSMA1, BCL2L10, ILF3, ALDH2, LUC7L, RBP4, RPS20, C4BPA, IL11, HMGN3, CLIC1, PPT1, NHLRC2, PNP, PSMB3, CORO1C, MVD, S100P, GLRX3, SNX5, IGFBP2, HSPA9, PLOD1, MED24, LAMA5, LAMP1, ARPC5L, DIABLO, PDIA4, TRIM25, SOD1, SDF4, GATD3, NECTIN2, HSPA4, NRP1, PABPC1, FAT1, DYNLT1, SH3BGRL2, EFNA1, PHPT1, VBP1, NEU1, DARS1, RANGAP1, RANBP3, RPL18, CNPY2, CDH1, ATP6AP2, THRAP3, HSD17B4, ETFB, NAF1, PRSS8, LGALS3BP, SFPQ, MYDGF, HMGB2, RPL10A, LGALS3, YME1L1, HSPD1, EMILIN1, TIMP2, PSME2, CCT8, RPL5, PSMB7, H3-7, TGFBI, CPN1, RNH1, GSTM5, RCC2, POLR2H, SEMA4G, GSTO1, PGLS, PGC, C2, F5, PDCD6IP, GDI1, SMNDC1, UCHL3, SDC2, HSPB1, A1BG, PEA15, ISOC1, OTUB1, BPIFB2, RUVBL2, GLTPD2, CXCL8, CHST14, SRP9, YWHAZ, ST6GAL1, APOB, ACTR2, SEMA3B, SDC1, SLC16A1, STC2, PAH, MTAP, EIF4B, LSR, LAMB1, SLC7A5, NASP, AAMP, RPRD1B, PSMB2, PPP1R7, CRLF1, OGDH, GPD1, HMGA1, UAP1, PARK7, PLOD3, SLC1A5, AKR1C3, IGSF10, YWHAB, SERPINA5, PSMA2, DSC2, CDV3, SLC29A1, GSS, TWSG1, ACP1, ARPC5, VTN, GOT2, BAG2, PSAP, GFPT1, MIF, ATP5F1A, ERP29, APOA1, BAG3, UTP11, ENO2, HMGA2, YWHAG, GLB1, BLMH, HSPA6, LDLR, MAPK1IP1L, SEMA7A, GAP43, FUS, LMNB2, MEP1A, C5, PROS1, IGF2, ATRN, SERPINA6, SSB, YKT6, ADAM9, CAPRIN1, PSMD1, SFTPB, CCT3, ADPRS, APRT, EDF1, FH, FST, SERBP1, SELENOP, APOC1, AHSA1, OSMR, ERO1A, LGALS1, CCDC54, PDIA3, CUL4B, PLOD2, TCP1, CPSF6, RPS6, PCBD1, LYZ, NUDT21, GRN, GABPA, SRP72, CPVL, COPE, LDHA, PGRMC1, ECH1, TWF1, SPAG9, SORT1, KPNB1, C3, EEF1G, KIAA0319L, SKP1, GM2A, IGFBP4, COL26A1, SERPINA7, MCM3, CFL1, EPS8L2, GSR, NUCB2, RPS28, SLC3A2, XRCC5, IL1RAP, ITGB1, RPSA, FAM114A1, GMDS, MDH1, F11, PCMT1, SERPINA10, AK3, PSMB5, SHMT1, DPH7, APOE, DDX6, PCK2, MCFD2, PSMD4, FLNA, STMN2, VCL, SCP2, CCT4, PYGL, FGFR4, MAP4K4, GPX3, CEMIP, OAS1, TF, YBX1, CPB2, PSMD9, FDPS, HSP90B1, RNPEP, GLA, ACTN4, CST3, COPA, LTA4H, C1S, PAFAH1B3, SERPINA11, ACAA1, SIL1, KPNA2, CS, COPB2, CMPK1, PLPBP, EZR, TARS1, AGFG1, TPT1, PDCD5, RPL11, CAPZA2, M6PR, ALDH16A1, SHMT2, CYB5B, PGD, RPL12, ITIH1, LSS, CLSTN1, NFU1, PYGB, NSFL1C, TFG, TXNL1, FKBP3, NPM1, HMGCS1, TWF2, ASL, NUDT5, PFDN6, NANS, PKM, DDX21, SF3B3, PRDX1, GLOD4, PYCR1, DSG2, AGMAT, PAIP1, GCN1, DCTN2, CALD1, CTSC, PGP, RBM39, HDGF, ACTG1, ADAM10, PCSK6, CES1, DSTN, SNRPF, STIP1, PHB2, FGA, BTD, PRCP, PRDX3, MTTP, NPEPPS, EIF4E, MDK, HNRNPF, TPR, HSPG2, AKR7A2, ETFA, USO1, ELOC, PHGDH, ARID3A, EIF3L, ATP6V1A, FAH, GRPEL1, SLC16A3, CPQ, EPPK1, MANF, PRAP1, SF3B5, CCT5, RPL13, DYNC1H1, RAN, OGFR, FNBP4, HNMT, LASP1, PAK2, GLO1, RAB21, PCOLCE2, RACGAP1, FAS, NXN, MYH10, PBDC1, ATP6V1B2, RTP5, EFCAB5, SND1, SLC2A1, PDIA6, IGSF1, HMOX1, CYB5A, SPTAN1, RANBP1, HSPA13, SRSF1, GPI, EEA1, PTPRF, CALR, SSBP1, DCTPP1, CAND1, CAPNS1, AKR1B10, RPS23, METAP2, ANXA7, ISY1, UBE2K, STAT3, SOD2, RALY, EIF5B, CFAP99, CCDC124, PNN, MAN2A1, G3BP1, RPL8, KIF20B, CUTA, TSN, EML4, AHNAK, AKAP12, OS9, CPN2, THOP1, OLA1, ATP5F1B, CAPZB, HPRT1, MDH2, DDB1, CTSL, PFDN1, MAP4, CTNNB1, GGH, PSMA4, TBCD, H4C1, DNPEP, HNRNPK, HEBP2, TUFM, SERPINE2, RARS1, NID1, TPI1, SPP1, PLIN3, POR, CXCL16, COPG1, IMPA1, CAPZA1, AGRN, EFTUD2, MMP3, PEG10, DLD, CLTC, SCFD1, IMPDH2, CDC37, RPS3, BABAM1, SERPINF1, PVR, RNASE4, PDE5A, CTSA, TXNDC5, SDC4, PRDX2, PSME1, FEN1, MTDH, TOP1, ITIH4, ERH, IARS2, ANG, DPYSL2, NQO1, TPM3, AKR1B1, AKR1A1, TBCB, PSMD13, LRG1, EIF4G1, G3BP2, PPRC1, MAT2A, B4GALT5, VGF, APEX1, CES2, TRAPPC3, STX4, DHRS2, COCH, KTN1, DDAH1, PTGES3, IGF2R, RARRES2, IGSF8, PGK1, TGFB1, PSPH, PFN1, PLTP, COL18A1, GMFB, PPIA, JPT1, ALDH1L1, FLNB, PRNP, CNP, AIFM1, GNPNAT1, MINPP1, GSDME, TPD52L2, SEC23A, UBXN1, CACYBP, ANPEP, ANGPTL8, EPHB4, BTF3L4, FIS1, SPTBN1, SART1, CHGB, CLTA, HNRNPA0, BAX, MANBA, ITIH5, EIF4A1, HSPA4L, PPIF, GPC1, FASN, RBBP4, FABP1, FSCN1, ADI1, SLC38A4, RPS19, PDAP1, SUGT1, ACTR3, NUCB1, MERTK, PPA1, RPS16, PCOLCE, UGDH, G6PD, ALDOA, BPNT1, UBA2, RPS12, APOA4, CALU, SARNP, HNRNPL, LRP11, DUT, HP, MRPL44, ROBO1, LMNB1, SEC13, CIAO2B, PSMD8, AHSG, MYG1, ADISSP, FUBP1, SORD, CDH2, PSMC4, GNAI3, ANXA5, ATP5F1D, PRKAR1A, PPP2R1A, ABHD14B, ALYREF, CRYZ, HNRNPR, GDI2, LZIC, PRDX6, CCAR2, GANAB, VWA1, CSE1L, NUDC, PDLIM1, PSMA3, ACTL6A, PAICS, KHSRP, GLG1, LOXL4, PSMB4, VASN, ERAP1, SERPINF2, EIF4H, TIGAR, HADH, LAP3, OXR1, GOLGB1, C8G, STARD7, SDCBP, FGL1, PTPRK, USP5, MCM6, APOH, PAFAH1B1, SPOCK2, TFPI, PSMF1, TXN, ACAT2, SH3BGRL3, YWHAQ, RELN, HARS1, COL2A1, TLN1, PSMC6, C4B, SRSF2, DPP3, CIRBP, ANXA4, PCNA, GAPDH, PSMB1, HNRNPD, CNDP2, MAT1A, PFN2, GPC3, EEF2, AGT, XRCC6, EIF3H, PA2G4, SPR, GCNT2, ILF2, FBLN1, HLA-A, FUCA2, PSMD2, TRAP1, ENTPD5, KIF5B, PSMA5, DKK1, SERPINH1, IPO9, HSP90AA1, NOTUM, TPM1, ASRGL1, TMED10, CPOX, AK2, CTSB, ALDOC, XTBD1, IGF2BP1, SERPINA3, PFDN5, APOC3, CCT2, NSUN2, TFRC, PCSK9, PSMA6, HINT1, MIX23, SFN, ENSA, DLG1, AHCY, BUB3, SNU13, CPE, CP, NEO1, ALDH1A1, P4HB, PTMA, PFDN4, CCN2, PSMD3, F11R, APLP2, PGM1, ISG15, HYAL1, ARHGDIA, VAT1, DCXR, PSMC5, HAT1, PTK7, PEPD, ACYP2, LTBP3, CSTB, ALDH18A1, PFAS, RPS18, CFI, SERPINB1, ACTN1, STK24, HEBP1, POLR2B, MATN3, TTN, IGFBP1, PRDX5, UGP2, COX7A2, CTSH, API5, MARCKSL1, DNAH5, EIF3B, CFB, NUP205, NPC2, NUCKS1, STMN1, NHERF1, CANT1, PSAT1, TTR, GOLGA2, ACLY, H1-0, DDRGK1, CPPED1, AKR1C1, GAA, SNRPD3, WDR12, NONO, XPO1, LAMB2, GOT1, PGAM1, LSM3, PPIC, PSMC3, TSLIG1, CYCS, HEXIM1, KHK, RCC1, B4GALT1, CANX, DAG1, MGAT5, B2M, ATIC, FRAS1, FXN, PRDX4, GCHFR, RBM8A, APP, EPB41, EIF3F, DDX42, DHCR7, PRMT1, EFEMP2, CUL3, ACADSB, MAPRE1, CLU, PPIL1, INHBE, LCAT, CHORDC1, ACSS2, PTMS, SERPINA1, PFDN2, SERPIND1, CCL20, GBA2, ELAVL1, TAF2, VPS35, ORM2, CCDC85C, EEF1D, IGFBP7, HRC, BCAM, DBI, OAF, SEZ6L2, PSMB6, ARCN1, F2, CCNB1, NAA30, RPLP2, DNAJB11, RRBP1, ACBD3, NUCLEOLIN, SF3A1, TGOLN2, DUSP3, TIMP1, FREM1, SF3B4, PROC, ASGR1, SYNCRIP, EIF3I, NAMPT, CGREF1, RPL23, VPS26A, PCSK1N, ORM1, PGM3, EIF4A3, PPIB, PCYOX1, SRRT, MVK, TOMM22, TJP2, MOV10, HPD, USP14, DNAJC8, IDH1, VWA2, HMGN1, IGDCC3, DNAJC3, ICAM1, EPB41L2, AFP, MTPN, RPS2, RRM2, RPN1, EIF2S1, PIN4, DTD1, AGO2, SULT2A1, XYLB, F10, ECHS1, BSG, APOM, CLSTN3, ANP32B, SEC23IP, CTSD, GALM, PRKCSH, STRAP, HEXA, FGG, AMBP, HNRNPAB, SLC39A10, GNS, EXT2, GDF15, TPM4, APOA2, COL6A1, NAXE, AARS1, RPL7, PLA2G15, TOP2A, HPX, QPRT, TP53I3, DYNLL1, TXNDC12, DHX9, TKT, DMD, OLFML3, ZG16B, RBM3, FGB, ITIH3, HSP90AB1, TXNDC15, PIR, GDF7, BMP4, RIF1, RAD23B, YWHAE, VCP, HPR, CAP1, SUPT16H, SMARCE1, IQGAP1, ACTB, TIMM8A, VIL1, EIF3J, SERPINC1, RAB14, HNRNPA3, P3H1, PYM1, WDR1, ATP6AP1, SPATS2, CLINT1, PUF60, ARHGAP1, GULP1, GCSH, CTTN, ITPA, IDE, EEF1B2, PDCL3, CCT7, COPS8, ADH5, SERPINI1, ANXA6, NIT2, PZP, UBA1, CFL2, WARS1, SERPINA4, GNPTG, TRPM7, TIMP3, SERPINE1, VPS29, CBX3, HYOU1, RNASET2, HSPA5, PCYT2, HTATSF1, NGDN, ZPR1, EIF4A2, TGFBR3, CAT, B4GAT1, DKK4

Column: 41467_2023_39245_MOESM2_ESM.pdf-4-Gene_names
Caption: Peer Review File
Genes (14): SERPINC1, VWA1, PROS1, F10, MCFD2, FGA, F5, VWA2, PROC, F2, FGG, FGB, FN1, F11
